Paper: PMC8521592
Source: Rummagene, which extracts columns of genes from supplementary tables. Genes are given as human symbols even where the study used another organism, and not in the table's order.

Column: 41598_2021_Article_99911.nxml--Protein_name
Caption: single individual at a single time-point and preformed the entire validated method indicated above **1**  Intra-assay variability. Average within-subject % CV from 10 independent DBS strips. Eluate from each strip was run on a multi-plex array capable of measuring 40 proteins. 29 out of the 40 proteins were measurable, and the % CV is presented for each protein. The overall average % CV across all 29 proteins was also presented. ND: not detectableADAM8ADAM12B7-H3BMPR-IBCadherin-4Cadherin-13CD48CD58CD84CD99CD155CD229CEACAM-5CF XIV
Genes (9): CD99, CD48, CD84, CD276, ADAM8, CD58, ADAM12, PVR, LY9
